Paper: PMC5701974
Source: Rummagene, which extracts columns of genes from supplementary tables. Genes are given as human symbols even where the study used another organism, and not in the table's order.

Column: bmjopen-2017-017551.nxml--Steps
Caption: Search terms for EMBASE (from 1 January 1996 to 31 March 2017)S1S2S3S4S5S6S7S8S9S10S11S12S13S14S15S16S17S18S19S20S21S22S23S24S25S26S27S28S29S30S31S32S33
Genes (19): RPS15, RPS5, RPS13, RPS23, PSMD1, RPS16, FAU, RPS25, RPS29, RPS28, RPS17, RPS21, RPS19, RPS18, RPS20, RPS27, HTR1E, RPS26, RPS24
